Paper: PMC8383068
Source: Rummagene, which extracts columns of genes from supplementary tables. Genes are given as human symbols even where the study used another organism, and not in the table's order.

Column: Table_2.xlsx-S2_-_list_ISG15_sites-Unnamed_1
Caption: Aside from protein substrates, three studies additionally uncovered 1,916 ISG15 modification sites (**Supplementary Table S2**)  Click here for additional data file
Genes (534): AACS, AARS1, AASDHPPT, ABCE1, ABCF2, ACLY, ACOT7, ACTG1, ACTN4, ADAR, ADD1, ADH5, ADO, ADSS2, AHCTF1, AHCY, AIFM2, AKR1B1, ALDH1A1, ALDH9A1, ALDOA, ANKFY1, ANKHD1, ANXA1, ANXA2, ANXA7, AP3B1, ARAF, ARL14EP, ARSL, ASPM, ATAD3B, ATIC, ATP1A1, ATP5F1A, ATP5F1B, ATRX, ATXN3, AVEN, BAG2, BANF1, BAZ2A, BAZ2B, BCAP31, BIN3, BPTF, BTF3, BTF3L4, C1orf146, C22orf31, CACYBP, CAMK2D, CAPN1, CARS1, CASP7, CCAR2, CCDC124, CCDC181, CCDC28A, CCDC86, CCNB1, CCT2, CCT3, CCT4, CCT6A, CCT7, CCT8, CDC27, CDK1, CDK5RAP1, CEP170, CFAP43, CFL1, CHD4, CHMP2A, CKAP5, CKB, CKS1B, CLIC4, CLTC, CLUH, CMC1, CNP, COLEC12, COP1, COPA, COPB2, COPZ1, COX6B1, CPSF4, CRYM, CSE1L, CTNND1, CTPS1, CTPS2, CXCL10, CYFIP1, DCAF13, DDB1, DDI2, DDX1, DDX39B, DDX3X, DDX5, DDX60, DHCR7, DHX15, DHX30, DHX58, DHX9, DKC1, DLG2, DNAJC2, DNAJC21, DNAJC7, DRG2, DSTN, DTX3L, EDC3, EEF1A1, EEF1B2, EEF1G, EEF2, EFL1, EHD1, EHD4, EIF2AK2, EIF2B5, EIF2S1, EIF2S3, EIF3A, EIF3D, EIF4A1, EIF4A3, EIF4E, EIF4E2, EIF4G1, EIF4G3, EIF5, EIF5B, ELAVL1, ELF4, ENO1, ENOX2, EPRS1, ERCC6L, ETFA, EXOSC2, EZR, FAM120A, FARSB, FASN, FKBP4, FLNA, FSCN1, FUS, G3BP1, G3BP2, GAPDH, GARS1, GART, GBP1, GBP6, GCH1, GDI1, GDI2, GIT1, GMNN, GMPPA, GNA11, GNG5, GNL3L, GPI, GPS1, GSK3A, GSS, GTSF1, H1-2, H2BC4, H2BC5, H3C1, H4C1, HBP1, HCFC1, HDLBP, HEATR4, HELZ2, HERC5, HERC6, HK1, HMGCS1, HMOX1, HNRNPA1, HNRNPA2B1, HNRNPA3, HNRNPC, HNRNPF, HNRNPK, HNRNPM, HNRNPU, HPS3, HSP90AA1, HSP90AB1, HSPA1B, HSPA4, HSPA8, HSPD1, HSPH1, ICA1, IDH1, IFI16, IFIH1, IFIT1, IFIT2, IFIT3, IFIT5, IFITM1, ILF3, IMPDH2, INO80C, IRF2BP1, IRF7, ISG15, ITM2B, KARS1, KATNA1, KCNK10, KEAP1, KHDRBS1, KIAA0586, KIF1C, KIF2C, KPNA2, KPNB1, L3HYPDH, LAP3, LAPTM4A, LARP4, LARP4B, LDHA, LDHB, LIMA1, LMNA, LMNB1, LRRC59, LSM14B, MACF1, MAD2L2, MAGED1, MAGED2, MAOA, MAP3K7, MAPK1, MAT2A, MATR3, MCM3, MCM5, MCM6, MDH1, MEMO1, MICAL1, MICU1, MKRN2, MOV10, MRPS23, MRPS9, MSANTD1, MSH6, MSN, MTCL1, MTDH, MTFR1L, MTHFD1, MTREX, MX1, MYH9, MYO6, MYPN, NAA15, NACA, NAE1, NAP1L1, NARS1, NBN, NCOA2, NET1, NFXL1, NMI, NOB1, NONO, NOP16, NOP56, NOVA1, NQO1, NSFL1C, NSUN2, NT5C3A, NUB1, NUCLEOLIN, NUDC, NUDT11, NUP155, NUP205, OAS1, OAS2, OGFR, OLA1, OSBP, OTUB1, OTUD3, OTUD4, PA2G4, PABPC1, PABPC1L2A, PABPC4, PACSIN3, PAICS, PARP1, PARP10, PBK, PBX4, PCBP2, PCID2, PCNA, PCSK2, PDAP1, PDCD6IP, PDHA1, PDLIM5, PDS5A, PEG10, PES1, PFKL, PFKP, PGAM1, PGAM5, PGD, PGK1, PGM2, PGP, PHB2, PHF11, PHGDH, PHKA2, PI4K2A, PKM, PLEC, PLSCR1, PM20D1, PML, PNP, POLD1, POLR1B, POLR1D, PPIA, PPIL1, PPP2R1A, PPP5C, PRDX1, PRDX2, PRIM2, PRKD2, PRKDC, PRMT5, PRMT7, PRPF6, PRPF8, PRPSAP2, PRRC2B, PRRC2C, PSMA1, PSMA2, PSMA3, PSMA6, PSMA7, PSMB10, PSMB2, PSMB7, PSMB9, PSMC5, PSMD12, PSMD2, PSMD8, PSME2, PSPC1, PTBP1, PUM2, PYGL, QKI, QTGAL, RAB11A, RABGEF1, RACK1, RAD50, RALY, RAN, RANBP2, RANGAP1, RBM4, RCC2, RCHY1, RDX, REXO5, RIDA, RIGI, RIOK2, RNF213, RNH1, RPL12, RPL19, RPL23, RPL23A, RPL3, RPL4, RPL5, RPL6, RPL7, RPL7A, RPL9, RPLP0, RPS15, RPS2, RPS27, RPS27A, RPS3, RPS5, RPS6KA1, RPSA, RPUSD1, RRM1, RSAD2, S100A13, SAMD9, SAMHD1, SCAMP1, SDCBP, SENP1, SEPTIN7, SERBP1, SF3A2, SF3B2, SF3B3, SFPQ, SH3GLB1, SKA3, SLF2, SLFN11, SLU7, SMAD1, SMAD4, SMARCA5, SMARCC2, SMG6, SND1, SNRPA1, SNRPB, SNX18, SNX3, SNX6, SOD1, SORD, SPART, SPATS2L, SPTBN2, SRP54, SRRT, ST13, STAT1, STAT2, STAU1, STIP1, STK3, STRAP, SUMO2, SUPT16H, SUPT6H, TALDO1, TAP1, TARS1, TBCD, TCP1, TCP11, TFAM, TKT, TMPO, TOP1, TOP2A, TPI1, TPM3, TPT1, TRAFD1, TRAP1, TRIM21, TRIM22, TRIM25, TRIM28, TRMT1, TTF2, TUBA1B, TUBB4B, TUBGCP2, TUFM, TXNRD1, UBA1, UBA2, UBE2D3, UBE2E3, UBE2N, UBR2, UGP2, UIMC1, UPF1, USP19, USP5, USP7, VARS1, VCP, VEZT, VIM, VPS13A, VPS4B, VPS9D1, WARS1, XAF1, XRCC5, YARS1, YWHAE, YWHAQ, YWHAZ, ZC3H15, ZC3HAV1, ZDBF2, ZNF385B, ZNF507

Column: Table_1.xlsx-S1_-_list_ISG15_substrates-Unnamed_17
Caption: the discovery of 1,563 ISG15 substrates of which 64 were validated by orthogonal approaches (**Supplementary Table S1**)  Click here for additional data file
Genes (155): AAAS, ABCF2, ACLY, ACOT8, ACTA1, ACTN1, ACTN4, ACTR6, AHNAK, ALDOA, ANXA2, ANXA3, ANXA5, ARID5B, ATIC, ATP5F1A, ATP5F1B, ATXN2, ATXN2L, CALD1, CBX4, CCNL1, CCT2, CCT3, CCT4, CFL1, CHD1, CHMP5, CLIC1, CLK1, CLTC, CPSF7, CSNK2A1, DDB2, DDX17, DDX42, DEPDC7, DNAJB1, DNAJB4, DYRK1A, EEF1A2, EEF1G, EEF2, EIF2AK2, EIF4G1, ELAVL1, ENO1, EPPK1, EZR, FAM120C, FARS2, FASN, FLNA, FLNB, FUBP3, G3BP1, GANAB, GBP1, GDI2, GPI, GSR, GSTP1, HELZ2, HERC6, HNRNPA2B1, HNRNPK, HNRNPL, HNRNPU, HSP90AA1, HSP90AB1, HSPA1A, HSPA8, HSPD1, IFIT1, IFIT2, IFIT3, IFIT5, IQGAP1, ISG15, LAP3, LDHA, LGMN, LMAN2, LMNA, MAP4, MAX, MEPCE, MSN, MX1, MYH9, MYOF, NACA, NFIX, NUP43, OGDH, PAFAH1B1, PBXIP1, PFN1, PGD, PGK1, PHGDH, PKM, PLEC, PLOD1, PLOD3, PLS1, PLS3, PPP1R10, PRDX1, PRRC2C, PSMA7, PYM1, QTRT2, RABGGTB, RACK1, RAN, RBBP4, RBM15B, RDH11, RIGI, RPL24, RPL27A, RPS27A, SENP1, SERBP1, SERPINB5, SF3A2, SF3B4, SIN3A, SMAD4, SNRNP200, STAT1, TAF2, TAGLN, TARS1, TKT, TMOD3, TOP2A, TXNRD1, UBA7, UBAP2L, UBE2L6, UBE2N, UTP4, VCP, VIM, WARS1, WDR1, WDR33, XRCC5, XRCC6, YTHDC1, ZC3H15, ZC3HAV1, ZNF281

Column: Table_1.xlsx-S1_-_list_ISG15_substrates-Unnamed_20
Caption: the discovery of 1,563 ISG15 substrates of which 64 were validated by orthogonal approaches (**Supplementary Table S1**)  Click here for additional data file
Genes (43): AARS1, ACLY, ACTB, ACTN1, ACTN4, ANXA2, CAND1, CCT2, CCT8, EEF1A1, EEF2, ENO1, EPRS1, GARS1, GPI, GRN, HSP90AA1, HSP90AB1, HSPA8, KCNAB2, KPNB1, LCP1, LDHA, MDH1, MSN, MYH9, NOMO1, PAICS, PKM, RASA1, RNH1, SERPINB2, SORD, STAT1, TALDO1, TARS1, TPI1, TPM3, UBA1, UGP2, VCP, WARS1, XPO5

Column: Table_1.xlsx-S1_-_list_ISG15_substrates-Unnamed_26
Caption: the discovery of 1,563 ISG15 substrates of which 64 were validated by orthogonal approaches (**Supplementary Table S1**)  Click here for additional data file
Genes (167): ACLY, ACTA1, ACTA2, ACTB, ACTG1, ACTN1, ACTN4, AHCY, AKR1C2, ALDH1A1, ALDOA, ANXA1, ANXA2, ANXA5, ANXA6, APRT, ATIC, ATP5F1A, ATP5F1B, BASP1, C1QBP, CALM2, CCT2, CCT3, CCT4, CCT5, CCT6A, CCT7, CCT8, CFL1, CKMT1A, CLIC1, CLTC, CTSD, DSTN, EEF1A1, EEF1G, EEF2, EIF4A1, ENO1, FASN, FLNA, G6PD, GAPDHS, GART, GDI2, GPI, GSN, GSR, H2AC7, H2AJ, H2AX, HERC5, HMGB1, HNRNPA1, HNRNPA2B1, HNRNPAB, HNRNPF, HNRNPH1, HNRNPK, HNRNPL, HNRNPU, HSP90AA1, HSP90AB1, HSP90B1, HSPA1A, HSPA5, HSPA8, HSPB1, HSPD1, IFIT1, IMPDH2, ISG15, KPNB1, KRT14, KRT18, KRT8, LDHA, LDHB, MAP1B, MDH1, MDH2, MIF, MRPL12, MX1, MX2, MYH9, MYL12A, MYL6, NACA, NME1, NME2, NPM1, NQO1, NUCLEOLIN, PAICS, PCNA, PFKFB3, PFKL, PGAM1, PGD, PGK1, PKM, PLS3, PPIA, PPM1A, PPM1B, PRDX1, PRDX4, PRMT5, PRP4K, PSMA7, PSMB7, PSMD2, PSME2, QPCT, RAN, RPL12, RPL14, RPL22, RPL3, RPL38, RPL6, RPL7, RPS15, RPS5, RPS7, RPSA, S100A11, SFN, SLC25A5, SLC25A6, SND1, SOD1, SRP14, STAT1, TARS1, TCP1, TKT, TPI1, TPM1, TPM3, TPM4, TRIM21, TRIM28, TUBA1A, TUBA1C, TUBA4A, TUBA8, TUBB, TUBB1, TUBB2A, TUBB4A, TXN, TXNRD1, UBA1, UBA7, UGDH, UGP2, VCP, WARS1, XRCC5, YWHAB, YWHAE, YWHAG, YWHAQ, YWHAZ

Column: Table_1.xlsx-S1_-_list_ISG15_substrates-Unnamed_29
Caption: the discovery of 1,563 ISG15 substrates of which 64 were validated by orthogonal approaches (**Supplementary Table S1**)  Click here for additional data file
Genes (10): ENO1, ERCC2, FUT4, HSPA8, PKM, PPM1B, RGS3, STK38, TUBA1A, UBA7

Column: Table_1.xlsx-S1_-_list_ISG15_substrates-Unnamed_32
Caption: the discovery of 1,563 ISG15 substrates of which 64 were validated by orthogonal approaches (**Supplementary Table S1**)  Click here for additional data file
Genes (42): ARL6IP5, ATL3, BCAP31, CLPTM1L, DAD1, DHCR24, DHCR7, EBP, ERGIC1, ERGIC3, FADS2, FSTL4, HLA-A, HLA-B, HLA-C, IFIT5, ISG15, KCNN4, MAGT1, NARS2, OSTC, PARP12, PRKDC, PXDN, QSOX2, REEP5, RPN2, RTN4, SACM1L, SEC22B, SEC61A1, SLC1A5, SLC4A7, SMPD4, STAT1, STT3B, SURF4, TAPBP, TECR, TMEM43, UBA7, UBALD1

Column: Table_1.xlsx-S1_-_list_ISG15_substrates-Unnamed_35
Caption: the discovery of 1,563 ISG15 substrates of which 64 were validated by orthogonal approaches (**Supplementary Table S1**)  Click here for additional data file
Genes (22): ACTB, ALDH18A1, ALDOA, ANXA1, ATP5MG, CALD1, CCNT1, DDX39B, EIF2B4, ENO1, HSPA8, HSPB1, ISG15, LMNB1, PRDX1, PSMA3, SAMHD1, SF3A1, SF3B1, STAT1, TCP1, TUBA4A

Column: Table_1.xlsx-S1_-_list_ISG15_substrates-Unnamed_38
Caption: the discovery of 1,563 ISG15 substrates of which 64 were validated by orthogonal approaches (**Supplementary Table S1**)  Click here for additional data file
Genes (52): ACTG1, ALDOA, ARF3, CCT8, COPA, COPG1, DDX17, DDX5, ENO1, GCN1, GPI, H1-2, H1-4, H1-5, HLA-A, HLA-C, HNRNPA1, HNRNPU, ISG15, LAP3, LDHA, MYH14, PCBP1, PDIA3, PKM, PRDX4, RNF213, RPL10, RPL13, RPL14, RPL4, RPL7, RPL8, RPLP0, RPLP2, RPS13, RPS14, RPS27, RRBP1, SERBP1, SLC25A4, SND1, SPCS2, SQSTM1, SRPRA, SUB1, TUBB4A, TUBB6, UBA7, VCP, WARS1, ZBP1

Column: Table_1.xlsx-S1_-_list_ISG15_substrates-Unnamed_44
Caption: the discovery of 1,563 ISG15 substrates of which 64 were validated by orthogonal approaches (**Supplementary Table S1**)  Click here for additional data file
Genes (239): ABCF2, ACLY, ACTB, ACTBL2, ACTC1, ACTG1, ACTN4, AHNAK, AHNAK2, AIMP1, AKR1B10, AKR1C2, AKR1C3, ALDH1A1, ALDOA, ANXA1, AP2A1, AP2A2, AP2B1, AP2M1, ARF4, ASCC3, ATL3, ATP13A1, ATP1A1, ATP2A2, ATP2B1, ATP5F1A, ATP5F1B, ATXN2L, BCAP31, BCLAF1, BMP2K, BRIX1, C1QBP, CAD, CAND1, CANX, CAV1, CCT2, CCT3, CCT4, CCT6A, CCT8, CDK3, CKAP4, CLINT1, CLPTM1, CLTC, COPA, COPB2, CSE1L, DAB2, DARS1, DDB1, DDX1, DDX17, DDX23, DDX39A, DDX39B, DDX3X, DDX54, DHX15, DHX30, DHX9, DPY19L1, DSG2, DYNC1H1, EEF2, EFTUD2, EIF2AK2, EIF4G1, EMC1, ENO1, EPHX1, EPRS1, ERLIN1, ERMP1, FASN, FLII, FLNA, FLNB, FLOT1, FLOT2, FMR1, FTSJ3, GALNT2, GAPDH, GCN1, GNL3, GPI, GSN, GULP1, HACD3, HNRNPA3, HNRNPF, HNRNPL, HNRNPM, HP1BP3, HSP90AA1, HSP90AB1, HSPA1B, HSPA8, HSPB1, IARS1, IBTK, ILF3, IMMT, JAK1, KPNA2, KRT19, KRT81, KRT9, LARS1, LDHB, LIMCH1, LMAN1, LMNA, LMO7, LRRC59, LRRFIP2, LUZP1, LYAR, MARS1, MATR3, MISP, MPRIP, MRTO4, MTDH, MTHFD1, MYBBP1A, MYH10, MYH14, MYH9, MYL12A, MYL12B, MYL6, MYL6B, MYO18A, MYO1B, MYO1C, MYO1E, MYO5A, MYO5C, MYO6, MYOF, NAP1L1, NAT10, NUP205, PABPC1, PARP1, PCBP1, PCM1, PGD, PGK1, PGRMC2, PHB2, PICALM, PKM, PLEC, POR, PPIA, PPP1CB, PPP1R12A, PRKDC, PRPF8, PRRC2C, PSMD3, QARS1, RAB11A, RAI14, RAN, RARS1, RBM25, RBM28, RPL13A, RPL23A, RPN1, RPS26, RSL1D1, RUVBL1, RUVBL2, SEC16A, SERBP1, SERPINH1, SF3B3, SLC25A3, SLC25A6, SLC3A2, SND1, SNRNP200, SPATS2, SPATS2L, SPECC1L, SPTAN1, SQOR, SQSTM1, SRPK1, SRSF1, SRSF3, SSRP1, STAT1, STAU1, SUPT16H, TAP1, TAPBP, TBL2, TCP1, TFRC, THRAP3, TIMM50, TJP1, TKT, TM9SF2, TM9SF3, TMEM43, TMOD3, TMPO, TOP2B, TP63, TPM1, TPM2, TPM3, TPM4, TRAF2, TSLIG3A, TUBB3, TUBB6, U2AF2, UACA, UBTF, UGDH, VAPA, VCP, VIM, WARS1, YBX1, YWHAB, ZMPSTE24

Column: Table_1.xlsx-S1_-_list_ISG15_substrates-Unnamed_47
Caption: the discovery of 1,563 ISG15 substrates of which 64 were validated by orthogonal approaches (**Supplementary Table S1**)  Click here for additional data file
Genes (476): AACS, AARS1, AASDHPPT, ABCE1, ABCF2, ACLY, ACOT7, ACTG1, ACTN4, ADAR, ADD1, ADH5, ADO, ADSS2, AHCTF1, AHCY, AIFM2, AKR1B1, ALDH9A1, ALDOA, ANKFY1, ANKHD1, ANXA2, ANXA7, AP3B1, ARL14EP, ATAD3B, ATIC, ATP1A1, ATP5F1A, ATP5F1B, ATXN3, AVEN, BAG2, BANF1, BAZ2A, BCAP31, BIN3, BTF3, BTF3L4, CACYBP, CAMK2D, CAPN1, CARS1, CASP7, CBS, CCAR2, CCDC124, CCDC28A, CCNB1, CCT2, CCT3, CCT6A, CCT7, CCT8, CDC27, CDK1, CDK5RAP1, CFAP43, CFL1, CHD4, CHMP2A, CKAP5, CKB, CKS1B, CLIC4, CLTC, CLUH, CMC1, CNP, COPA, COPB2, COPZ1, COX6B1, CPSF4, CRYM, CSE1L, CTNND1, CTPS1, CTPS2, CXCL10, CYFIP2, DCAF13, DDB1, DDI2, DDX1, DDX17, DDX39A, DDX3X, DDX5, DDX60, DHCR7, DHX15, DHX30, DHX58, DHX9, DKC1, DNAJC2, DNAJC21, DNAJC7, DRG2, DSTN, DTX3L, EDC3, EEF1A1, EEF1B2, EEF1G, EEF2, EFL1, EHD1, EHD4, EIF2AK2, EIF2B5, EIF2S1, EIF2S3, EIF3A, EIF3D, EIF4A1, EIF4A2, EIF4A3, EIF4E, EIF4E2, EIF4G1, EIF4G3, EIF5, EIF5B, ELAVL1, ELF4, ENO1, EPRS1, ERCC6L, ETFA, EXOSC2, EZR, FARSB, FASN, FKBP4, FLNA, FUS, G3BP1, G3BP2, GAPDH, GARS1, GART, GBP1, GBP6, GCH1, GDI1, GDI2, GIGYF2, GIT1, GMNN, GMPPA, GNA11, GNG5, GNL3L, GPI, GPS1, GSK3A, GSS, GTSF1, H1-2, H2BC12, H3-3A, H4C1, HCFC1, HDLBP, HELZ2, HERC5, HMGCS1, HMOX1, HNRNPA1, HNRNPA2B1, HNRNPA3, HNRNPC, HNRNPF, HNRNPK, HNRNPM, HNRNPU, HPS3, HSP90AA1, HSPA1B, HSPA4, HSPA8, HSPD1, HSPH1, IDH1, IFI16, IFIH1, IFIT1, IFIT2, IFIT3, IFIT5, IFITM1, ILF3, IMPDH2, INO80C, IRF2BP1, IRF7, ISG15, ITM2B, KARS1, KEAP1, KHDRBS1, KIAA0586, KIF1C, KIF2C, KPNA2, KPNB1, KRT8, L3HYPDH, LAP3, LAPTM4A, LARP4, LARP4B, LDHA, LIMA1, LMNA, LMNB1, LRRC59, LSM14B, MACF1, MAD2L2, MAGED1, MAGED2, MAOA, MAP3K7, MAPK1, MAT2A, MATR3, MCM3, MCM5, MCM6, MDH1, MICAL1, MKRN2, MOV10, MRPS23, MRPS9, MSH6, MSN, MTDH, MTFR1L, MTHFD1, MTREX, MYH9, MYO6, NAA15, NAE1, NAP1L1, NARS1, NBN, NCOA2, NFXL1, NMI, NOB1, NONO, NOP16, NOP56, NOVA1, NQO1, NSFL1C, NSUN2, NT5C3A, NUB1, NUCLEOLIN, NUDC, NUDT11, NUP155, NUP205, OAS1, OAS2, OGFR, OLA1, OSBP, OTUB1, OTUD4, PA2G4, PABPC1, PABPC4, PACSIN3, PAICS, PARP1, PARP10, PBK, PCBP2, PCID2, PDAP1, PDCD6IP, PDHA1, PDLIM5, PDS5A, PEG10, PES1, PFKL, PFKP, PGAM1, PGAM5, PGD, PGK1, PGM2, PGP, PHB2, PHF11, PHGDH, PI4K2A, PKM, PLEC, PLSCR1, PML, PNP, POLD1, POLR1B, POLR1D, PPIA, PPIL1, PPP2R1A, PPP5C, PRDX1, PRDX2, PRIM2, PRKD2, PRKDC, PRMT5, PRMT7, PRPF6, PRPF8, PRPSAP2, PRRC2A, PRRC2C, PSMA1, PSMA2, PSMA3, PSMA6, PSMA7, PSMB10, PSMB2, PSMB7, PSMB9, PSMC5, PSMD12, PSMD2, PSMD8, PSME2, PSPC1, PTBP1, PUM1, PYGL, RAB11A, RABGEF1, RACK1, RAD50, RALY, RAN, RANBP2, RANGAP1, RBM4, RCC2, RCHY1, RDX, RIGI, RIOK2, RNF213, RNH1, RPL12, RPL19, RPL23, RPL23A, RPL3, RPL4, RPL5, RPL6, RPL7, RPL7A, RPL9, RPLP0, RPS15, RPS2, RPS27, RPS3, RPS5, RPS6KA1, RPSA, RPUSD1, RRM1, RSAD2, S100A13, SAMD9, SAMHD1, SCAMP1, SDCBP, SENP1, SEPTIN7, SERBP1, SF3A2, SF3B2, SF3B3, SFPQ, SH3GLB1, SKA3, SLFN11, SMAD1, SMAD4, SMARCA5, SMARCC2, SMG6, SND1, SNRPA1, SNRPB, SNX18, SNX3, SNX6, SOD1, SORD, SPART, SPATS2L, SRP54, SRRT, ST13, STAT1, STAT2, STAU1, STIP1, STRAP, SUMO2, SUPT16H, SUPT6H, TALDO1, TAP1, TARS1, TBCD, TCP1, TFAM, TKT, TMPO, TOP1, TOP2A, TPI1, TPT1, TRAFD1, TRAP1, TRIM21, TRIM22, TRIM25, TRIM28, TRMT1, TRPV1, TTF2, TUBA1C, TUBB4A, TUFM, TXNRD1, UBA1, UBA2, UBE2D3, UBE2N, UBR2, UGP2, UIMC1, UPF1, USP19, USP5, USP7, VARS1, VCP, WARS1, XAF1, XRCC5, YARS1, YWHAE, YWHAQ, YWHAZ, ZC3H15, ZC3HAV1, ZNF385B, ZNF507

Column: Table_1.xlsx-S1_-_list_ISG15_substrates-Unnamed_50
Caption: the discovery of 1,563 ISG15 substrates of which 64 were validated by orthogonal approaches (**Supplementary Table S1**)  Click here for additional data file
Genes (309): ABCD1, ACADVL, ACLY, ACOT7, ACSL1, ACTR10, ACTR3, ADAR, ADSS2, AIMP2, ALDH16A1, ALYREF, ANAPC1, ANAPC7, ANKFY1, ANKHD1, ANKRD17, AP3D1, ARHGEF18, ASCC3, ASNS, ASS1, ATIC, BTF3L4, CAD, CAT, CBR1, CBS, CCDC22, CCT2, CCT3, CCT4, CCT5, CCT6A, CCT7, CCT8, CDC23, CDC42BPB, CHD4, CLPX, CMPK2, CMTR1, CNDP2, CNOT10, CNOT12, CNP, COASY, COPA, COPB1, COPB2, CRYM, CSNK2A1, CTTNBP2NL, CYC1, DCP1A, DDX1, DDX17, DDX19A, DDX3X, DDX46, DDX5, DDX50, DDX60, DDX60L, DHX16, DHX29, DHX30, DHX58, DHX9, DIAPH2, DIMT1, DIP2B, DIS3L2, DMXL2, DNAJA1, DNAJC10, DNAJC2, DNMBP, DNPEP, DOCK9, DRG1, DSP, DTX3L, EEF1A1, EEF1B2, EEF1G, EFL1, EHD4, EIF2AK2, EIF2AK4, EIF2S1, EIF2S2, EIF2S3, ELAC2, EPPK1, EPRS1, ETFA, FAM120C, FAM193A, FARSA, FARSB, FASN, FBXO7, FEN1, FERMT1, FUBP3, FUS, GAPDH, GBP1, GBP4, GCH1, GDI2, GIGYF2, GMPR, GNE, GRHPR, GRN, GSR, GYS1, H4C1, HADHA, HAUS3, HAUS5, HAUS8, HELZ2, HERC5, HERC6, HGH1, HK1, HM13, HNRNPF, HNRNPK, HSD17B4, HSPA5, IARS1, IDH2, IDH3G, IFI16, IFI35, IFI44, IFIH1, IFIT1, IFIT2, IFIT3, IFIT5, IGLL5, ILF3, IMPDH2, ISG15, ISG20, KARS1, KDM3B, KIF1A, KRT8, LAP3, LARP4, LARS1, LGALS3BP, LIMA1, LRCH2, LRRC1, LRRC40, LRRC47, LSM4, LUZP1, MASTL, MCM5, MCM7, METTL13, MIOS, MOV10, MTHFD1, MX2, MYH10, MYH9, MYL6, MYO1B, MYO1C, MYO9B, NACA, NAMPT, NAPA, NARS1, NCAPG2, NDUFA9, NEK9, NIF3L1, NMI, NOB1, NOSIP, NPLOC4, NUB1, OAS1, OAS2, OASL, OSBP, OSBPL8, PACSIN2, PAPSS1, PARP10, PARP14, PARP4, PARP9, PCK2, PCNA, PFKL, PFN1, PGLS, PGM3, PGP, PHGDH, PIK3AP1, PIK3R4, PKM, PML, POLR2A, PPP1R21, PPP2R5D, PRIM2, PRKD2, PRPF19, PRPSAP2, PRRC2B, PRRC2C, PSMB9, PSMC3, PSRC1, PTCD1, PYCR1, PYCR2, PYGL, PYM1, RACGAP1, RAPGEF6, RBMX, RFC5, RHOG, RIGI, RNF213, RPS26, RPS27L, RRBP1, RSAD2, RTCB, SAMD4B, SAMD9, SAMHD1, SBF1, SLC1A5, SLC25A1, SLC25A11, SLC25A13, SLC25A3, SLC25A5, SMC3, SMCHD1, SMU1, SNRPD2, SNRPE, SNX33, SPATS2L, SRGAP2, SRP14, SRP19, SRP54, SRP68, SRP72, STAT1, STAT2, STAU1, STAU2, STXBP1, SUFU, TAP1, TARS1, TCP1, TDRD7, TIMM50, TRIM21, TRIM22, TRIM25, TRIM28, TRIM56, TRIP12, TTF2, TTK, TUBB, TUBB2B, TUBB6, TUBG1, TUBGCP2, TUBGCP3, UAP1L1, UBA7, UBE2L6, UFSP2, UGDH, UPF1, UPF2, USP47, VPS53, WARS1, WASHC4, WDR6, XPNPEP1, XRN1, YTHDF1, ZC3HAV1, ZNF598

Column: Table_1.xlsx-S1_-_list_ISG15_substrates-Unnamed_53
Caption: the discovery of 1,563 ISG15 substrates of which 64 were validated by orthogonal approaches (**Supplementary Table S1**)  Click here for additional data file
Genes (88): ACTG1, ALDH1A1, ALDOA, ANXA1, ANXA2, ARAF, ARSL, ASPM, ATRX, BAZ2B, BPTF, BTF3, C1orf146, C22orf31, CCDC181, CCDC86, CCT4, CCT6A, CCT7, CCT8, CEP170, CFL1, COLEC12, COP1, DLG2, EEF1A1, EEF2, ENO1, ENOX2, FSCN1, GAPDH, GPI, HBP1, HEATR4, HERC5, HERC6, HK1, HSPA8, ICA1, IFIT1, ISG15, KATNA1, KCNK10, LDHA, LDHB, MDH1, MEMO1, MICU1, MSANTD1, MTCL1, MX1, MYPN, NACA, NET1, NOVA1, OAS1, OTUD3, PABPC1L2A, PBX4, PCNA, PCSK2, PGAM1, PGK1, PHKA2, PKM, PLEC, PNP, PTBP1, QKI, QTGAL, RAN, REXO5, RIDA, RPS27A, SLF2, SLU7, SPTBN2, STK3, TCP11, TKT, TPM3, TUBGCP2, UBE2E3, VEZT, VPS13A, VPS4B, VPS9D1, ZDBF2
